Paper: PMC13591365
Gene lists read by software from the paper's tables and supplementary files (Rummagene). Names were converted to human gene symbols, whatever the organism studied; row order is not kept.

Column: v1.xml-Table_1-Gene
Genes (10): SREBF1 CPT1A PPARD PPARA ACOX1 FASN SREBF2 FSCN1 SCD ACTB
